Paper: PMC5905700 (part 4 of 4)
Gene lists read by software from the paper's tables and supplementary files (Rummagene). Names were converted to human gene symbols, whatever the organism studied; row order is not kept.

Column: 41586_2017_BFnature22973_MOESM2_ESM.xlsx-GRP3_GISTIC_DEL-3q27_3
Caption: Supplementary TablesThis file contains a detailed summary of germline and somatic genomic alterations detected in the MB series. (XLSX 749 kb)
Genes (328): A4GNT, AADAC, AADACL2, ABCC5, ABCF3, ACAD11, ACAP2, ACKR4, ACP3, ACTL6A, ACTRT3, ADIPOQ, AGTR1, AHSG, ALG3, AMOTL2, ANAPC13, ANKUB1, AP2M1, APOD, ARHGEF26, ARL14, ARMC8, ATP11B, ATP13A3, ATP13A4, ATP13A5, ATP1B3, ATR, B3GALNT1, B3GNT5, BCHE, BCL6, BDH1, BFSP2, C3orf70, C3orf80, CAMK2N2, CCDC39, CCDC50, CCNL1, CDV3, CEP19, CEP63, CEP70, CHRD, CHST2, CLCN2, CLDN1, CLDN11, CLDN16, CLDN18, CLRN1, CLSTN2, COMMD2, COPB2, CP, CPA3, CPB1, CPN2, CRYGS, DBR1, DCUN1D1, DGKG, DHX36, DIPK2A, DLG1, DNAJB11, DNAJC13, DNAJC19, DRC9, DVL3, DYNLT2B, DZIP1L, ECE2, ECT2, EHHADH, EIF2A, EIF2B5, EIF4A2, EIF4G1, EIF5A2, EPHB1, EPHB3, ERICH6, ESYT3, ETV5, FAIM, FAM131A, FAM43A, FBXO45, FETUB, FGF12, FNDC3B, FOXL2, FOXL2NB, FXR1, FYTTD1, GFM1, GHSR, GK5, GMNC, GMPS, GNB4, GOLIM4, GP5, GPR149, GPR160, GPR171, GPR87, GRK7, GYG1, HES1, HLTF, HPS3, HRG, HTR3C, HTR3D, HTR3E, IFT80, IGF2BP2, IGSF10, IL12A, IL1RAP, IL20RB, IQCJ, IQCJ-SCHIP1, KCNAB1, KCNMB2, KCNMB3, KLHL24, KLHL6, KNG1, KPNA4, KY, LAMP3, LEKR1, LIPH, LMLN, LPP, LRCH3, LRRC15, LRRC31, LRRC34, LRRIQ4, LSG1, LXN, MAGEF1, MAP3K13, MAP6D1, MASP1, MB21D2, MBNL1, MCCC1, MCF2L2, MECOM, MED12L, MELTF, MFN1, MFSD1, MISO1, MLF1, MME, MRAS, MRPL47, MRPS22, MSL2, MUC20, MUC4, MYNN, NAALADL2, NCBP2, NCBP2AS2, NCEH1, NCK1, NDUFB5, NLGN1, NMD3, NME9, NMNAT3, NPHP3, NRROS, OPA1, OSTN, OTOL1, P2RY1, P2RY12, P2RY13, P2RY14, P3H2, PAK2, PAQR9, PARL, PCCB, PCOLCE2, PCYT1A, PDCD10, PEX5L, PFN2, PHC3, PIGX, PIGZ, PIK3CA, PIK3CB, PLAAT1, PLCH1, PLD1, PLOD2, PLS1, PLSCR1, PLSCR2, PLSCR4, PLSCR5, POLR2H, PPM1L, PPP1R2, PPP2R3A, PRKCI, PRR23A, PRR23B, PRR23C, PSMD2, PTX3, PXYLP1, PYDC2, RAB6B, RAP2B, RARRES1, RASA2, RBP1, RBP2, RFC4, RNF13, RNF168, RNF7, RPL22L1, RPL35A, RPL39L, RSRC1, RTP1, RTP2, RTP4, RUBCN, RYK, SAMD7, SCHIP1, SEC62, SELENOT, SENP2, SENP5, SERP1, SERPINI1, SERPINI2, SHOX2, SI, SIAH2, SKIL, SLC25A36, SLC2A2, SLC33A1, SLC35G2, SLC51A, SLC7A14, SLC9A9, SLCO2A1, SLITRK3, SMC4, SMCO1, SOX14, SOX2, SPATA16, SPSB4, SPTSSB, SRPRB, SSR3, SST, ST6GAL1, STAG1, SUCNR1, TBCCD1, TBL1XR1, TF, TFDP2, TFRC, THPO, TIPARP, TM4SF1, TM4SF18, TM4SF19, TM4SF4, TMEM108, TMEM207, TMEM212, TMEM41A, TMEM44, TNFSF10, TNIK, TNK2, TOPBP1, TP63, TPRG1, TRA2B, TRIM42, TRIM59, TRPC1, TSC22D2, TTC14, U2SURP, UBA5, UBXN7, USP13, UTS2B, VEPH1, VPS8, VWA5B2, WDR49, WDR53, WWTR1, XRN1, XXYLT1, YEATS2, ZBBX, ZBTB38, ZDHHC19, ZIC1, ZIC4, ZMAT3, ZNF639

Column: 41586_2017_BFnature22973_MOESM2_ESM.xlsx-GRP3_GISTIC_DEL-5q35_3
Caption: Supplementary TablesThis file contains a detailed summary of germline and somatic genomic alterations detected in the MB series. (XLSX 749 kb)
Genes (241): ABLIM3, ADAM19, ADAMTS2, ADRA1B, ADRB2, AFAP1L1, ANXA6, ARHGEF37, ARL10, ARSI, ATOX1, ATP10B, ATP6V0E1, B4GALT7, BNIP1, BOD1, BTNL3, BTNL8, BTNL9, C1QTNF2, C5orf46, C5orf47, C5orf52, C5orf58, CAMK2A, CANX, CBY3, CCDC69, CCNG1, CCNJL, CD74, CDHR2, CDX1, CLINT1, CLK4, CLTB, CNOT6, CNOT8, COL23A1, CPEB4, CPLX2, CREBRF, CSF1R, CSNK1A1, CYFIP2, DBN1, DCTN4, DDX41, DOCK2, DOK3, DPYSL3, DRD1, DUSP1, EBF1, EFCAB9, EIF4E1B, ERGIC1, F12, FABP6, FAF2, FAM114A2, FAM153A, FAM193B, FAT2, FAXDC2, FBLL1, FBXO38, FBXW11, FGF18, FGFR4, FLT4, FNDC9, FOXI1, G3BP1, GABRA1, GABRA6, GABRB2, GABRG2, GABRP, GALNT10, GARIN3, GEMIN5, GFPT2, GLRA1, GM2A, GMCL2, GPR151, GPRIN1, GPX3, GRIA1, GRK6, GRM6, GRPEL2, HAND1, HAVCR1, HAVCR2, HIGD2A, HK3, HMGXB3, HMMR, HNRNPAB, HNRNPH1, HRH2, HTR4, IL12B, IL17B, INSYN2B, IRGM, ITK, JAKMIP2, KCNIP1, KCNMB1, KIAA1191, KIF4B, LARP1, LCP2, LMAN2, LSM11, LTC4S, MAML1, MAPK9, MAT2B, MED7, MFAP3, MGAT1, MGAT4B, MRNIP, MRPL22, MSX2, MXD3, MYOZ3, N4BP3, NDST1, NEURL1B, NHP2, NIPAL4, NKX2-5, NMUR2, NOP16, NPM1, NSD1, NSG2, NUDCD2, OR2V1, OR2V2, OR2Y1, OR4F16, OR4F29, PANK3, PCYOX1L, PDE6A, PDGFRB, PDLIM7, PFN3, PHYKPL, PPARGC1B, PPP1R2B, PPP2R2B, PRELID1, PROP1, PRR7, PTTG1, PWWP2A, RAB24, RACK1, RANBP17, RARS1, RASGEF1C, RBM22, RGS14, RMND5B, RNF130, RNF145, RNF44, RPL26L1, RPS14, RUFY1, SAP30L, SCGB3A1, SCGB3A2, SFXN1, SGCD, SH3PXD2B, SH3TC2, SIMC1, SLC26A2, SLC34A1, SLC36A1, SLC36A2, SLC36A3, SLC6A7, SLIT3, SLU7, SMIM23, SMIM3, SNCB, SOX30, SPARC, SPDL1, SPINK1, SPINK13, SPINK14, SPINK5, SPINK6, SPINK7, SPINK9, SQSTM1, STC2, STK10, STK32A, SYNPO, TBC1D9B, TCOF1, TENM2, THG1L, THOC3, TIGD6, TIMD4, TLX3, TMED9, TNIP1, TRIM41, TRIM52, TRIM7, TSPAN17, TTC1, UBLCP1, UBTD2, UIMC1, UNC5A, WWC1, ZBED8, ZFP2, ZFP62, ZNF300, ZNF346, ZNF354A, ZNF354B, ZNF354C, ZNF454, ZNF879

Column: 41586_2017_BFnature22973_MOESM2_ESM.xlsx-GRP3_GISTIC_DEL-19p13_2
Caption: Supplementary TablesThis file contains a detailed summary of germline and somatic genomic alterations detected in the MB series. (XLSX 749 kb)
Genes (5): OR7D2, OR7D4, OR7E24, OR7G3, ZNF317

Column: 41586_2017_BFnature22973_MOESM2_ESM.xlsx-GRP3_GISTIC_DEL-3p21_31
Caption: Supplementary TablesThis file contains a detailed summary of germline and somatic genomic alterations detected in the MB series. (XLSX 749 kb)
Genes (223): ABHD14A, ABHD14A-ACY1, ABHD14B, ABHD6, ACOX2, ACTR8, ACY1, ALAS1, ALS2CL, AMIGO3, AMT, APEH, APPL1, ARF4, ARHGEF3, ARIH2, ASB14, ATRIP, BAP1, BSN, C3orf18, C3orf62, CACNA1D, CACNA2D2, CACNA2D3, CAMKV, CAMP, CCDC12, CCDC51, CCDC66, CCDC71, CCR1, CCR2, CCR3, CCR5, CCR9, CCRL2, CDC25A, CDCP1, CDHR4, CELSR3, CFAP20DC, CHDH, CIMIP7, CISH, CLEC3B, COL7A1, CRIPTO, CSPG5, CXCR6, CYB561D2, DAG1, DALRD3, DCAF1, DCP1A, DENND6A, DHX30, DNAH1, DNAH12, DNASE1L3, DOCK3, DUSP7, ELP6, ERC2, EXOSC7, FAM107A, FAM3D, FBXW12, FHIT, FLNB, FYCO1, GLT8D1, GLYCTK, GMPPB, GNAI2, GNAT1, GNL3, GPR62, GPX1, GRM2, HEMK1, HESX1, HYAL1, HYAL2, HYAL3, IFRD2, IHO1, IL17RB, IL17RD, IMPDH2, INKA1, IP6K1, IP6K2, IQCF1, IQCF2, IQCF3, IQCF5, IQCF6, ITIH1, ITIH3, ITIH4, KCTD6, KIAA1143, KIF15, KIF9, KLHDC8B, KLHL18, LAMB2, LARS2, LIMD1, LRRC2, LRTM1, LSMEM2, LTF, LZTFL1, MANF, MAP4, MAPKAPK3, MON1A, MST1, MST1R, MUSTN1, MYL3, NBEAL2, NCKIPSD, NDUFAF3, NEK4, NICN1, NISCH, NME6, NPRL2, NT5DC2, P4HTM, PARP3, PBRM1, PCBP4, PDE12, PDHB, PFKFB4, PHF7, PLXNB1, POC1A, PPM1M, PRKAR2A, PRKCD, PRSS50, PTH1R, PTPN23, PXK, QRICH1, RAD54L2, RASSF1, RBM15B, RBM5, RBM6, RFT1, RHOA, RNF123, RPL29, RPP14, RRP9, RTP3, SACM1L, SCAP, SELENOK, SEMA3B, SEMA3F, SEMA3G, SETD2, SFMBT1, SHISA5, SLC25A20, SLC26A6, SLC38A3, SLC6A20, SLMAP, SMARCC1, SPATA12, SPCS1, SPINK8, STAB1, STIMATE, STIMATE-MUSTN1, TASOR, TCAIM, TCTA, TEX264, TGM4, TKT, TLR9, TMA7, TMEM115, TMEM158, TMEM42, TMEM89, TMIE, TNNC1, TOPAZ1, TRAIP, TREX1, TUSC2, TWF2, UBA7, UCN2, UQCC5, UQCRC1, USP19, USP4, WDR6, WDR82, WNT5A, XCR1, ZDHHC3, ZKSCAN7, ZMYND10, ZNF197, ZNF35, ZNF445, ZNF501, ZNF502, ZNF589, ZNF660, ZNF852

Column: 41586_2017_BFnature22973_MOESM2_ESM.xlsx-GRP4_GISTIC_AMP-12q24_31
Caption: Supplementary TablesThis file contains a detailed summary of germline and somatic genomic alterations detected in the MB series. (XLSX 749 kb)
Genes (128): AACS, ABCB9, ACADS, ADGRD1, ANAPC5, ANHX, ANKLE2, ARL6IP4, ATP6V0A2, B3GNT4, BCL7A, BICDL1, BRI3BP, C12orf43, CABP1, CAMKK2, CCDC60, CCDC62, CCDC92, CDK2AP1, CFAP251, CHFR, CIT, CLIP1, COQ5, COX6A1, DDX51, DDX55, DENR, DHX37, DIABLO, DNAH10, DYNLL1, EIF2B1, EP400, FBRSL1, FZD10, GALNT9, GATC, GCN1, GLT1D1, GOLGA3, GTF2H3, HCAR1, HCAR2, HCAR3, HIP1R, HNF1A, HPD, HSPB8, IL31, KDM2B, KMT5A, KNTC1, LRCOL1, LRRC43, MLEC, MLXIP, MMP17, MORN3, MPHOSPH9, MSI1, MTRFR, NCOR2, NOC4L, OASL, OGFOD2, ORAI1, P2RX2, P2RX4, P2RX7, PGAM5, PITPNM2, PIWIL1, PLA2G1B, POLE, POP5, PRKAB1, PSMD9, PUS1, PXMP2, PXN, RAB35, RAN, RFLNA, RHOF, RILPL1, RILPL2, RIMBP2, RNF10, RNF34, RPLP0, RSRC2, SBNO1, SCARB1, SETD1B, SFSWAP, SIRT4, SLC15A4, SNRNP35, SPPL3, SRRM4, SRSF9, STX2, SUDS3, TAOK3, TCTN2, TMED2, TMEM120B, TMEM132B, TMEM132C, TMEM132D, TMEM233, TRIAP1, UBC, ULK1, UNC119B, VPS33A, VPS37B, ZCCHC8, ZNF10, ZNF140, ZNF26, ZNF268, ZNF605, ZNF664, ZNF84, ZNF891

Column: 41586_2017_BFnature22973_MOESM2_ESM.xlsx-GRP4_GISTIC_AMP-7q21_2
Caption: Supplementary TablesThis file contains a detailed summary of germline and somatic genomic alterations detected in the MB series. (XLSX 749 kb)
Genes (28): AKAP9, ANKIB1, CALCR, CDK14, CDK6, CFAP69, CLDN12, CYP51A1, FAM133B, FZD1, GATAD1, GNG11, GNGT1, GTPBP10, HEPACAM2, KRIT1, LRRD1, MTERF1, PEX1, RBM48, SAMD9, SAMD9L, STEAP1, STEAP2, TEX47, TFPI2, VPS50, ZNF804B

Column: 41586_2017_BFnature22973_MOESM2_ESM.xlsx-GRP4_GISTIC_AMP-8q24_22
Caption: Supplementary TablesThis file contains a detailed summary of germline and somatic genomic alterations detected in the MB series. (XLSX 749 kb)
Genes (12): CCN4, DNAAF11, FAM135B, KCNQ3, KHDRBS3, NDRG1, PHF20L1, SLA, ST3GAL1, TG, TMEM71, ZFAT

Column: 41586_2017_BFnature22973_MOESM2_ESM.xlsx-GRP4_GISTIC_AMP-17q25_3
Caption: Supplementary TablesThis file contains a detailed summary of germline and somatic genomic alterations detected in the MB series. (XLSX 749 kb)
Genes (254): AANAT, ABCA10, ABCA5, ABCA6, ABCA8, ABCA9, ACE, ACOX1, ACTG1, AFMID, ALYREF, AMZ2, ANAPC11, APOH, ARHGDIA, ARL16, ARMC7, ARSG, ASPSCR1, ATP5PD, AXIN2, BAHCC1, BAIAP2, BIRC5, BPTF, BTBD17, C17orf58, C1QTNF1, CACNG1, CACNG4, CACNG5, CANT1, CARD14, CASKIN2, CBX2, CBX4, CBX8, CCDC137, CCDC40, CCDC47, CCDC57, CD300A, CD300C, CD300E, CD300LB, CD300LD, CD300LF, CD7, CD79B, CDC42EP4, CDK3, CDR2L, CEP112, CEP95, CHMP6, COG1, CPSF4L, CSH1, CSH2, CSHL1, CSNK1D, CYB561, CYBC1, CYGB, CYTH1, DCAF7, DCXR, DDX42, DDX5, DNAH17, DNAI2, DUS1L, EIF4A3, ENDOV, ENGASE, ENPP7, ERLN, ERN1, EVPL, EXOC7, FAAP100, FADS6, FAM20A, FASN, FBF1, FDXR, FN3K, FN3KRP, FOXJ1, FOXK2, FSCN2, FTSJ3, GAA, GALK1, GALR2, GCGR, GGA3, GH1, GH2, GNA13, GPR142, GPRC5C, GPS1, GRB2, GRIN2C, H3-3B, HELZ, HEXD, HGS, HID1, ICAM2, IL40, ITGB4, JMJD6, JPT1, KCNH6, KCNJ16, KCNJ2, KCTD2, KIF19, KPNA2, LGALS3BP, LIMD2, LLGL2, LMTK1, LRRC37A3, LRRC45, MAFG, MAP2K6, MAP3K3, MCRIP1, METRNL, METTL23, MFSD11, MGAT5B, MIF4GD, MILR1, MRPL12, MRPL38, MRPL58, MRPS7, MTNAP1, MXRA7, MYADML2, MYO15B, NARF, NAT9, NDUFAF8, NHERF1, NOL11, NOTUM, NPB, NPLOC4, NPTX1, NT5C, NUP85, OGFOD3, OTOP2, OTOP3, OXLD1, P4HB, PCYT2, PDE6G, PECAM1, PGS1, PITPNC1, POLG2, PPP1R27, PRCD, PRKAR1A, PRKCA, PRPSAP1, PRR29, PSMC5, PSMD12, PVALEF, PYCR1, QRICH2, QTGAL, RAB37, RAB40B, RAC3, RBFOX3, RECQL5, RFNG, RGS9, RHBDF2, RNF157, RNF213, RPL38, RPTOR, SAP30BP, SCN4A, SDK2, SEC14L1, SECTM1, SGSH, SIRT7, SLC16A3, SLC16A5, SLC16A6, SLC25A10, SLC25A19, SLC26A11, SLC38A10, SLC38A12, SLC39A11, SMARCD2, SMIM5, SMURF2, SOCS3, SOX9, SPHK1, SRP68, SRSF2, SSTR2, ST6GALNAC1, ST6GALNAC2, STRADA, SUMO2, SYNGR2, TACO1, TANC2, TBC1D16, TBCD, TEN1, TEPSIN, TEX19, TEX2, TIMP2, TK1, TMC6, TMC8, TMEM235, TMEM94, TNRC6C, TRIM47, TRIM65, TSEN54, TSPAN10, TTYH2, UBALD2, UBE2O, UNC13D, UNK, USH1G, USP36, UTS2R, VCF1, WBP2, WDR45B, WIPI1, ZACN, ZNF750

Column: 41586_2017_BFnature22973_MOESM2_ESM.xlsx-GRP4_GISTIC_AMP-9q34_13
Caption: Supplementary TablesThis file contains a detailed summary of germline and somatic genomic alterations detected in the MB series. (XLSX 749 kb)
Genes (6): AK8, DDX31, GFI1B, GTF3C4, SPACA9, TSC1

Column: 41586_2017_BFnature22973_MOESM2_ESM.xlsx-GRP4_GISTIC_DEL-8p23_3
Caption: Supplementary TablesThis file contains a detailed summary of germline and somatic genomic alterations detected in the MB series. (XLSX 749 kb)
Genes (78): AGPAT5, ANGPT2, ARHGEF10, BLK, C8orf48, C8orf74, CLDN23, CLN8, CSMD1, CTSB, DEFA1, DEFA3, DEFA4, DEFA5, DEFA6, DEFB1, DEFB103A, DEFB103B, DEFB104A, DEFB105A, DEFB106A, DEFB107A, DEFB109B, DEFB130A, DEFB134, DEFB135, DEFB136, DEFB4A, DEFB4B, DLC1, DLGAP2, ERI1, ERICH1, FAM167A, FAM86B1, FAM86B2, FAM90A10, FAM90A7, FBXO25, FDFT1, GATA4, KBTBD11, LONRF1, MCPH1, MFHAS1, MSRA, MTMR9, MYOM2, NEIL2, OR4F21, PINX1, PPP1R3B, PRAG1, PRR23D1, PRR23D2, PRSS55, RP1L1, SGCZ, SLC35G5, SOX7, SPAG11A, SPAG11B, TDRP, TNKS, TRMT9B, TUSC3, USP17L1, USP17L2, USP17L3, USP17L4, USP17L7, USP17L8, XKR5, XKR6, ZNF596, ZNF705B, ZNF705D, ZNF705G

Column: 41586_2017_BFnature22973_MOESM2_ESM.xlsx-GRP4_GISTIC_DEL-5q35_1
Caption: Supplementary TablesThis file contains a detailed summary of germline and somatic genomic alterations detected in the MB series. (XLSX 749 kb)
Genes (129): ADAMTS2, ARL10, ATP6V0E1, B4GALT7, BNIP1, BOD1, BTNL3, BTNL8, BTNL9, C5orf47, C5orf58, CANX, CBY3, CDHR2, CLK4, CLTB, CNOT6, COL23A1, CPEB4, CPLX2, CREBRF, DBN1, DDX41, DOCK2, DOK3, DRD1, DUSP1, EFCAB9, EIF4E1B, ERGIC1, F12, FAF2, FAM153A, FAM193B, FBLL1, FBXW11, FGF18, FGFR4, FLT4, FOXI1, GABRP, GFPT2, GMCL2, GPRIN1, GRK6, GRM6, HIGD2A, HK3, HNRNPAB, HNRNPH1, HRH2, INSYN2B, KCNIP1, KCNMB1, KIAA1191, LCP2, LMAN2, LTC4S, MAML1, MAPK9, MGAT1, MGAT4B, MRNIP, MSX2, MXD3, N4BP3, NEURL1B, NHP2, NKX2-5, NOP16, NPM1, NSD1, NSG2, OR2V1, OR2V2, OR2Y1, OR4F16, OR4F29, PANK3, PDLIM7, PFN3, PHYKPL, PRELID1, PROP1, PRR7, RAB24, RACK1, RANBP17, RARS1, RASGEF1C, RGS14, RMND5B, RNF130, RNF44, RPL26L1, RUFY1, SCGB3A1, SFXN1, SH3PXD2B, SIMC1, SLC34A1, SLIT3, SMIM23, SNCB, SPDL1, SQSTM1, STC2, STK10, TBC1D9B, TENM2, THOC3, TLX3, TMED9, TRIM41, TRIM52, TRIM7, TSPAN17, UBTD2, UIMC1, UNC5A, WWC1, ZFP2, ZFP62, ZNF346, ZNF354A, ZNF354B, ZNF354C, ZNF454, ZNF879

Column: 41586_2017_BFnature22973_MOESM2_ESM.xlsx-GRP4_GISTIC_DEL-16q24_3
Caption: Supplementary TablesThis file contains a detailed summary of germline and somatic genomic alterations detected in the MB series. (XLSX 749 kb)
Genes (41): ACSF3, ANKRD11, APRT, BANP, CBFA2T3, CDH15, CDK10, CDT1, CHMP1A, CPNE7, CTU2, CYBA, DBNDD1, DEF8, DPEP1, DRC4, FANCA, GALNS, IL17C, MC1R, MVD, PABPN1L, PIEZO1, PRDM7, RNF166, RPL13, SLC22A31, SNAI3, SPATA2L, SPATA33, SPG7, SPIRE2, TCF25, TRAPPC2L, TUBB3, VPS9D1, ZC3H18, ZFPM1, ZNF276, ZNF469, ZNF778

Column: 41586_2017_BFnature22973_MOESM2_ESM.xlsx-GRP4_GISTIC_DEL-8q24_21
Caption: Supplementary TablesThis file contains a detailed summary of germline and somatic genomic alterations detected in the MB series. (XLSX 749 kb)
Genes (22): ADCY8, ASAP1, CCN4, COL22A1, CYRIB, DNAAF11, EFR3A, FAM135B, GSDMC, HHLA1, KCNK9, KCNQ3, KHDRBS3, NDRG1, OC90, PHF20L1, SLA, ST3GAL1, TG, TMEM71, TRAPPC9, ZFAT

Column: 41586_2017_BFnature22973_MOESM2_ESM.xlsx-GRP4_GISTIC_DEL-2q37_3
Caption: Supplementary TablesThis file contains a detailed summary of germline and somatic genomic alterations detected in the MB series. (XLSX 749 kb)
Genes (59): ACKR3, AGAP1, AGXT, ANKMY1, ANO7, AQP12A, AQP12B, ASB1, ASB18, ATG4B, BOK, CAPN10, COL6A3, COPS8, COPS9, D2HGDH, DRC11, DTYMK, DUSP28, ESPNL, FARP2, GAL3ST2, GBX2, GPC1, GPR35, HDAC4, HDLBP, HES6, IFT54, ILKAP, ING5, KIF1A, KLHL30, LRRFIP1, MAB21L4, MLPH, MTERF4, NDUFA10, NEU4, OR6B2, OR6B3, OTOS, PASK, PDCD1, PER2, PPP1R7, PRLH, PRR21, RAB17, RAMP1, RBM44, RNPEPL1, RTP5, SCLY, SNED1, STK25, THAP4, TWIST2, UBE2F

Column: 41586_2017_BFnature22973_MOESM2_ESM.xlsx-GRP4_GISTIC_DEL-8q23_3
Caption: Supplementary TablesThis file contains a detailed summary of germline and somatic genomic alterations detected in the MB series. (XLSX 749 kb)
Genes (97): AARD, ABRA, ANGPT1, ANKRD46, ATP6V1C1, AZIN1, BAALC, CCNE2, CDH17, CFAP418, COL14A1, COLEC10, COX6C, CPQ, CSMD3, CTHRC1, DCAF13, DCSTAMP, DEPTOR, DPY19L4, DPYS, DSCC1, EBAG9, EIF3E, EIF3H, EMC2, ENPP2, ENY2, ERICH5, ESRP1, EXT1, FBXO43, FSBP, FZD6, GDF6, GEM, GRHL2, HAS2, INTS8, KCNS2, KCNV1, KLF10, LAPTM4B, LRP12, MAL2, MATN2, MED30, MRPL13, MTBP, MTDH, MTERF3, NCALD, NDUFAF6, NIPAL2, NUDCD1, ODF1, OSR2, OXR1, PABPC1, PKHD1L1, PLEKHF2, POLR2K, POP1, PTDSS1, RAD21, RAD54B, RGS22, RIDA, RIMS2, RNF19A, RPL30, RRM2B, RSPO2, SAMD12, SDC2, SLC25A32, SLC30A8, SNTB1, SNX31, SPAG1, STK3, SYBU, TAF2, TMEM74, TNFRSF11B, TP53INP1, TRHR, TRPS1, TSPYL5, UBR5, UQCRB, UTP23, VIRMA, VPS13B, YWHAZ, ZFPM2, ZNF706

Column: 41586_2017_BFnature22973_MOESM2_ESM.xlsx-GRP4_GISTIC_DEL-10q26_2
Caption: Supplementary TablesThis file contains a detailed summary of germline and somatic genomic alterations detected in the MB series. (XLSX 749 kb)
Genes (130): ABLIM1, ABRAXAS2, ACADSB, ADAM12, ADAM8, ADGRA1, ADRB1, AFAP1L2, ARMS2, ATE1, ATRNL1, BAG3, BCCIP, BNIP3, BTBD16, BUB3, C10orf120, C10orf143, C10orf88, C10orf90, CACUL1, CALY, CASP7, CCDC172, CCDC186, CFAP46, CHST15, CLRN3, CPXM2, CTBP2, CUZD1, CYP2E1, DCLRE1A, DENND10, DHX32, DMBT1, DOCK1, DPYSL4, DUX4, EBF3, ECHS1, EDRF1, EEF1AKMT2, EIF3A, EMX2, ENO4, FAM204A, FAM24A, FAM24B, FAM53B, FANK1, FGFR2, FHIP2A, FOXI2, FRG2B, FUOM, GFRA1, GLRX3, GPR26, GRK5, HABP2, HMX2, HMX3, HSPA12A, HTRA1, IKZF5, INPP5A, INPP5F, INSYN2A, JAKMIP3, KCNK18, KNDC1, LHPP, LRRC27, MCMBP, MGMT, MKI67, MMP21, MTG1, NANOS1, NHLRC2, NKX1-2, NKX6-2, NPS, NRAP, NSMCE4A, OAT, PAOX, PDZD8, PLEKHA1, PLEKHS1, PLPP4, PNLIP, PNLIPRP1, PNLIPRP2, PNLIPRP3, PPP2R2D, PRAP1, PRDX3, PRLHR, PSTK, PTPRE, PWWP2B, RAB11FIP2, RGS10, SCART1, SEC23IP, SFXN4, SHTN1, SLC18A2, SPMIP5, SPRN, STK32C, SYCE1, TACC2, TCERG1L, TCF7L2, TDRD1, TEX36, TIAL1, TRUB1, TUBGCP2, UROS, UTF1, VAX1, VENTX, VWA2, WDR11, ZNF511, ZRANB1

Column: 41586_2017_BFnature22973_MOESM2_ESM.xlsx-GRP4_GISTIC_DEL-4q35_1
Caption: Supplementary TablesThis file contains a detailed summary of germline and somatic genomic alterations detected in the MB series. (XLSX 749 kb)
Genes (137): AADAT, ACSL1, ADAM29, AGA, ANKRD37, ANXA10, APELA, ARFIP1, ARHGAP10, ASB5, ASIC5, C4orf46, CASP3, CBR4, CCDC110, CDKN2AIP, CENPU, CEP44, CFAP96, CFAP97, CLCN3, CLDN22, CLDN24, CPE, CTSO, CYP4V2, DCHS2, DCLK2, DCTD, DDX60, DDX60L, DUX4, EDNRA, ENPP6, ETFDH, F11, FAM149A, FAT1, FBXO8, FBXW7, FGA, FGB, FGG, FHDC1, FHIP1A, FNIP2, FRG1, FRG2, FSTL5, GALNT7, GALNTL6, GASK1B, GATB, GK3, GLRA3, GLRB, GPM6A, GRIA2, GUCY1A1, GUCY1B1, HAND2, HELT, HMGB2, HPF1, HPGD, ING2, IRF2, KLHL2, KLKB1, LRAT, LRBA, LRP2BP, MAB21L2, MAP9, MFAP3L, MND1, MSMO1, MTNR1A, NAF1, NEIL3, NEK1, NPY1R, NPY2R, NPY5R, NR3C2, PALLD, PDGFC, PDLIM3, PLRG1, PPID, PRIMPOL, PRMT9, PRSS48, RAPGEF2, RBM46, RNF175, RPS3A, RWDD4, RXFP1, SAP30, SCRG1, SFRP2, SH3D19, SH3RF1, SLC25A4, SMIM31, SNX25, SORBS2, SPATA4, SPCS3, SPMIP2, SPOCK3, STOX2, TDO2, TENM3, TIGD4, TKTL2, TLL1, TLR2, TLR3, TMA16, TMEM131L, TMEM144, TMEM154, TMEM184C, TMEM192, TRAPPC11, TRIM2, TRIM60, TRIM61, TRIML1, TRIML2, UFSP2, VEGFC, WDR17, WWC2, ZFP42

Column: 41586_2017_BFnature22973_MOESM2_ESM.xlsx-GRP4_GISTIC_DEL-20q13_33
Caption: Supplementary TablesThis file contains a detailed summary of germline and somatic genomic alterations detected in the MB series. (XLSX 749 kb)
Genes (100): ABHD16B, ADRM1, APCDD1L, ARFGAP1, ARFRP1, ATP5F1E, AURKA, BHLHE23, BIRC7, BMP7, C20orf204, CABLES2, CASS4, CBLN4, CDH26, CDH4, CHRNA4, CIMIP1, COL20A1, COL9A3, CSTF1, CTCFL, CTSZ, DIDO1, DNAJC5, EDN3, EEF1A2, FAM209A, FAM209B, FAM217B, FNDC11, GATA5, GCNT7, GID8, GMEB2, GNAS, HELZ2, HRH3, KCNQ2, LAMA5, LIME1, LKAAEAR1, LSM14B, MC3R, MIMS2, MRGBP, MTG2, MYT1, NELFCD, NKAIN4, NPBWR2, NPEPL1, NTSR1, OGFR, OPRL1, OSBPL2, PCK1, PCMTD2, PHACTR3, PMEPA1, PPDPF, PPP1R3D, PRELID3B, PRPF6, PSMA7, PTK6, RAB22A, RAE1, RBBP8NL, RBM38, RGS19, RPS21, RTEL1, RTF2, SAMD10, SLC17A9, SLC2A4RG, SLCO4A1, SOX18, SPO11, SRMS, SS18L1, STMN3, STX16, SYCP2, TAF4, TCEA2, TCFL5, TFAP2C, TNFRSF6B, TPD52L2, TUBB1, UCKL1, VAPB, YTHDF1, ZBP1, ZBTB46, ZGPAT, ZNF512B, ZNF831

Column: 41586_2017_BFnature22973_MOESM2_ESM.xlsx-GRP4_GISTIC_DEL-13q13_3
Caption: Supplementary TablesThis file contains a detailed summary of germline and somatic genomic alterations detected in the MB series. (XLSX 749 kb)
Genes (192): AKAP11, ALG11, ALG5, ALOX5AP, AMER2, ARL11, ATP12A, ATP7B, ATP8A2, B3GLCT, BRCA2, C13orf42, C1QTNF9, C1QTNF9B, CAB39L, CBY2, CCDC122, CCDC169, CCDC169-SOHLH2, CCDC70, CCNA1, CDADC1, CDK8, CDX2, CKAP2, CNMD, COG3, COG6, CPAP, CPB2, CRYL1, CSNK1A1L, CYSLTR2, DCLK1, DGKH, DHRS12, DLEU7, DNAJC15, EBPL, EEF1AKMT1, ELF1, ENOX1, EPSTI1, ERICH6B, ESD, EXOSC8, FAM124A, FAM216B, FGF9, FLT1, FLT3, FNDC3A, FOXO1, FREM2, FRY, GJA3, GJB2, GJB6, GPALPP1, GPR12, GSX1, GTF2F2, GTF3A, HMGB1, HNRNPA1L2, HSPH1, HTR2A, IFT88, IL17D, INTS6, ITM2B, KATNAL1, KBTBD6, KBTBD7, KCNRG, KCTD4, KL, KPNA3, LACC1, LATS2, LCP1, LHFPL6, LNX2, LPAR6, LRCH1, LRRC63, MAB21L1, MED4, MEDAG, MICU2, MIPEP, MLNR, MPHOSPH8, MRPL57, MRPS31, MTIF3, MTMR6, MTRF1, MTUS2, N4BP2L1, N4BP2L2, NAA16, NBEA, NEK3, NEK5, NHLRC3, NUDT15, NUFIP1, NUP58, OLFM4, PABPC3, PAN3, PARP4, PCDH8, PDS5B, PDX1, PHF11, POLR1D, POMP, POSTN, PROSER1, PRR20A, PRR20B, PRR20C, PRR20D, PSPC1, RASL11A, RB1, RCBTB1, RCBTB2, RFC3, RFXAP, RGCC, RNASEH2B, RNF17, RNF6, RPL21, RUBCNL, RXFP2, SACS, SAP18, SERP2, SERPINE3, SERTM1, SETDB2, SGCG, SHISA2, SIAH3, SKA3, SLC25A15, SLC25A30, SLC46A3, SLC7A1, SMAD9, SMIM2, SOHLH2, SPART, SPATA13, SPRYD7, STARD13, STOML3, SUCLA2, SUGT1, SUPT20H, TEX26, THSD1, TMEM272, TNFRSF19, TNFSF11, TPT1, TPTE2, TRIM13, TRPC4, TSC22D1, TUBA3C, UBL3, UFM1, URAD, USP12, USPL1, UTP14C, VPS36, VWA8, WASF3, WBP4, WDFY2, XPO4, ZAR1L, ZC3H13, ZDHHC20, ZMYM2, ZMYM5

Column: 41586_2017_BFnature22973_MOESM2_ESM.xlsx-Germline_Variant-Gene
Caption: Supplementary TablesThis file contains a detailed summary of germline and somatic genomic alterations detected in the MB series. (XLSX 749 kb)
Genes (31): ABCB11, APC, ATM, BLM, BRCA2, BRIP1, CDKN1B, COL7A1, CREBBP, DDB2, ERCC2, ERCC4, FAH, FANCA, FANCC, GBA1, GJB2, NF2, PALB2, PTCH1, PTEN, RAD51D, SBDS, SDHA, SLC25A13, SUFU, TP53, TRIM37, TSC2, WRN, XPA

Column: 41586_2017_BFnature22973_MOESM2_ESM.xlsx-Gene_Fusions-5__gene__Ensembl70; 41586_2017_BFnature22973_MOESM2_ESM.xlsx-Gene_Fusions-5__Ensembl70_ID
Caption: Supplementary TablesThis file contains a detailed summary of germline and somatic genomic alterations detected in the MB series. (XLSX 749 kb)
Genes (14): CDH4, DDX3X, DNAL1, GLI2, GMEB2, GPATCH8, KLHL29, LCLAT1, MARCKSL1, PTEN, RAB7A, SUFU, TCF4, TP53

Column: 41586_2017_BFnature22973_MOESM2_ESM.xlsx-Gene_Fusions-3__gene__Ensembl70
Caption: Supplementary TablesThis file contains a detailed summary of germline and somatic genomic alterations detected in the MB series. (XLSX 749 kb)
Genes (14): BCL6B, CDH4, DCC, EPB41L5, ERBB4, LMAN2L, MACROD2, NF1, NYAP2, PIK3CD, ROCK1, THAP9, ZC3H3, ZNF385D

Column: 41586_2017_BFnature22973_MOESM2_ESM.xlsx-Gene_Fusions-3__Ensembl70_ID
Caption: Supplementary TablesThis file contains a detailed summary of germline and somatic genomic alterations detected in the MB series. (XLSX 749 kb)
Genes (15): BCL6B, CDH4, DCC, EPB41L5, ERBB4, LMAN2L, MACROD2, NF1, NYAP2, PEBP4, PIK3CD, ROCK1, THAP9, ZC3H3, ZNF385D
